Paper: PMC10778182
Source: Rummagene, which extracts columns of genes from supplementary tables. Genes are given as human symbols even where the study used another organism, and not in the table's order.

Column: cells-13-00098.nxml--Unnamed_0
Caption: which had over 14,000 reads in one sample but was low in cultured cells (**Table 17**)  Transcript levels in reads from an Ampliseq analysis of freshly isolated MCs from foreskin and from purified MCs from breast skin and foreskin cultured for 2–3 weeks for heat shock proteins and immediate early genesStress and Growth ResponseFOSBFOSJUNJUNBHSPA1AHSPA1BHSPA6HSPH1HSP90AB1PLAURCLUCREB3L2IER3EGR3
Genes (14): CLU CREB3L2 EGR3 FOS FOSB HSP90AB1 HSPA1A HSPA1B HSPA6 HSPH1 IER3 JUN JUNB PLAUR
